Paper: PMC6683145
Gene lists read by software from the paper's tables and supplementary files (Rummagene). Names were converted to human gene symbols, whatever the organism studied; row order is not kept.

Column: 41398_2019_524_MOESM1_ESM.docx-2-Cluster_label; 41398_2019_524_MOESM1_ESM.docx-4-Unnamed_0
Caption: score <14, leaving 809 patients for analysis35. Demographic data are given in Supplementary Table **S1**  Supplemental Data File
Genes (6): C4A, C2, C3, C5, C7, C6

Column: 41398_2019_Article_524.nxml--Cluster
Caption: Table **3**  Univariate comparison of significant predictors between TRCs (model 0, combined MARS samples)index_dC1C2C3C4C5C6C795% CIbMultivariate importance p-valueANOVA p-value (Cohen’s f c)
Genes (7): NOVA2, C4A, C5, C7, C3, C2, C6
